Source: Rummagene, which extracts columns of genes from supplementary tables. Genes are given as human symbols even where the study used another organism, and not in the table's order.

Genes (148): A2ML1 ACAD11 ACTR10 ACTR1A ACTR1B AHI1 AIFM1 ANP32A ANXA1 ARF3 ATAD3B BLTP1 BPIFA1 CA2 CALML5 CAMK2A CAMK2D CAMK2G CAP1 CAPZA1 CAPZB CCAR2 CFL1 CIITA CLIP1 CLTC CST6 DCTN1 DCTN2 DCTN3 DCTN4 DCTN5 DCTN6 DDB1 DMBT1 DNAH1 DYNC1H1 DYNC1I2 DYNC1LI1 EIF4A1 FOXK1 FUS GNPAT GSTP1 H2BC12 H2BC5 HNRNPD HSPA2 HSPE1 HTT HUWE1 IQGAP1 IQGAP3 IRS4 JCHAIN JUN KHSRP KIF11 KRT19 KRT8 LMNA LRPPRC MAP7D3 MICAL3 MIPOL1 MRPS16 MRPS17 MRPS18B MRPS22 MRPS25 MRPS26 MRPS27 MRPS34 MTPAP MYL12B MYL6 MYO5A NACA NAP1L1 NASP NINL NME1-NME2 NME2 NONO PAFAH1B1 PARK7 PCNA PGAM5 PIGR PIK3R2 PLS3 PRKDC PRPF19 PSMA1 PSMA2 PSMA6 PSMB1 PSMB5 PSMB7 PSMC1 PSMC3 PSMD11 PSMD12 RANBP1 RBBP7 RCN2 RPL11 RPL18 RPL22 RPLP2 RPRD2 RPS12 RPS15A RPS16 RPS20 RPS23 SBSN SFN SLC25A11 SLC25A3 SLC25A6 SLPI SMC2 SMC4 SPRR3 SSB TBC1D4 TDP2 TKT TPI1 TSPYL4 TTN TUBA1A TUBB2B TUBB4A TUBB4B UBA1 UBB UBC UBR5 USP7 VPS52 XPO1 XRCC5 YWHAB YWHAG YWHAH ZRANB2
Column: pgen.1005575.s006.xlsx-NINL_TAP-Proteins_identified_by_mass_spectrometry_from_tandem_affinity_proteomics_experiments_in_HEK293T_cells
Caption: tandem mass spectrometry (LC-MS/MS). The identified interactome consisted of 174 unique proteins (Fig 6a, **S1 table**)  TAP-data and SILAC data. SF-TAP analysis with over-expressed N-terminally SF-TAP-tagged NINL in HEK293T cells. Shown are the number of unique identified peptides as well as the sequence coverage for each protein detected by mass spectrometry. Proteins identified in the SF-TAP analysis of empty vector control experiments were removed. SILAC analysis with over-expressed N-terminally SF-TAP-tagged NINL in HEK293T cells. Shown are the ratios and significance value for WT/SF-control experiments.(XLSX)  Click here for additional data file

Genes (50): ACAD11 ACTR10 ACTR1A ACTR1B ANP32B BAG2 CALM1 CALM2 CALM3 CAPZA1 CAPZA2 CAPZB CLIP1 DCTN1 DCTN2 DCTN3 DCTN4 DCTN6 DYNC1H1 DYNC1I2 DYNC1LI1 DYNC1LI2 DYNC2H1 DYNLRB1 ELOB FOXK1 GRPEL1 HOMER3 HSPA4 HUWE1 LACRT LCN1 LTBP1 LTF LYZ MRPS34 NCAPD3 NINL NKAP PAFAH1B1 PASK PHB1 PIGR PIP PRP4K PRR4 RACK1 SLC25A11 TBC1D4 UQCRH
Column: pgen.1005575.s006.xlsx-NINL_SILAC-Proteins_identified_by_mass_spectrometry_from_SILAC_proteomics_experiments_in_HEK293T_cells

Paper: PMC4617701
